Source: Rummagene, which extracts columns of genes from supplementary tables. Genes are given as human symbols even where the study used another organism, and not in the table's order.

Genes (7): ACAN, ADAMTS4, ADAMTS5, GAPDH, MMP1, MMP13, MMP3
Column: v1.xml-Table_1-Gene

Paper: PMC13722576
